Source: Rummagene, which extracts columns of genes from supplementary tables. Genes are given as human symbols even where the study used another organism, and not in the table's order.

Genes (1187): CLEC16A, ASH1L, ANPEP, SLC6A13, CD84, PRUNE2, TM9SF3, RHOC, ADD1, VAPA, SLC7A14, ABL2, SLC4A8, COTL1, SBSN, PPP1R9A, MECP2, KIDINS220, AR, SEC11C, CLK4, TAGLN3, CADM3, SAFB2, CPLX2, LUC7L2, SMOC2, SOS1, CD37, PREPL, DDX25, PTCHD4, NFE2L1, UBA52, SCRN1, SORT1, SHISA5, TGFBR1, UCHL1, TMTC1, ZFP36L1, ACLY, RGS7BP, SLC24A2, ELAPOR2, DBI, RPS24, PLXNA2, RPL36A, MGP, STAT2, NCAM2, MYCBP2, ITSN1, FLT1, GOT2, TMEM176B, EDIL3, ACO2, LTBP4, UBQLN1, CADPS, VAMP1, DNM3, TCAP, KCNAB2, RIMS3, FNBP4, SACS, SLC2A13, WNT6, TENM1, PDRG1, PFN1, TNNC2, MYOCOS, RIMKLA, THBD, LIN7A, ITM2B, NFKBID, AKAP12, DSTYK, NBEA, DOT1L, ADCY9, ATP2A2, AGTPBP1, GPRIN3, SLC30A9, STXBP1, KIF5B, NACC2, PTPRZ1, NTRK2, THBS3, SBNO2, RPL37, TNK2, MAP3K9, BSN, SCAPER, TENM2, ATP5F1E, MAP7, HECTD4, SLC6A11, PRKAR2A, TSSC4, PRRC2C, PLCXD3, UBXN11, PLXNA1, ARIH1, ERC1, RPS19, PHF24, PDGFRB, HSPA4, SRSF11, KIF5A, SV2B, ERMP1, CD36, SCN1A, CNNM1, GTF2A1, FERMT3, NCKAP1L, OSBPL1A, LAPTM4A, PCLO, ATRN, KANSL1, ADCYAP1, NCAN, SLC17A6, NFIA, LUC7L3, STOX2, NAXD, MPZ, STEAP4, XIRP2, RNF187, ATP6V1G1, FLNA, MYOZ1, PTPN6, PARM1, PCDH17, RPS27, CCN1, PCSK2, IFI27, RPS18, BEND6, RTN3, PLIN2, B2M, ABAT, RPS11, ATMIN, HIVEP2, CENATAC, BCL2L2, RPS9, CMTM7, SLC8A1, CLDN5, HYCC2, NRG1, VPS26B, FGF20, HIPK4, GFOD1, DYNC2H1, RPS27A, DSCAM, SPI1, SGPP2, FAM168A, GNB1, MYH10, ATXN7L3B, G3BP2, TOGARAM1, GNAI1, CAND1, HCN2, PDE4B, EVI5, PAFAH1B1, GPR158, GAP43, WDR6, PRKAR2B, OPA1, TMCC2, XDH, AKAP10, HPGDS, RPS21, ASGR1, ACACA, MYL6, LAIR1, TOLLIP, MAPRE2, RPL14, PLEKHB1, SPTBN2, CD48, MAP1A, CNNM2, MAP2K4, SIPA1L3, MYL11, ADCY8, ATG2B, PTPRN2, ATP5F1A, RPL17, FAT1, SP110, CKAP5, TSPAN8, CACNA1I, ARFGEF1, FEM1B, ACTB, UBXN2A, SIGLEC1, CLK1, NIPA1, NISCH, GBP5, IRS2, IRGQ, WWP1, SOX2, GRIN3A, ENPP2, PNISR, INSYN2B, SFRP2, TTC3, SCRT1, RNF14, AFF4, TPT1, MYT1L, PRKACB, ARHGEF4, TEX2, SCN4B, TBC1D9B, TBC1D9, ETNK1, USP31, SAP30L, TRIM44, MAP9, REPS2, WNK3, ATP10B, LARGE1, NCOA1, RPL35A, CHD3, CRIM1, LMTK1, NRXN1, DTX1, ECEL1, CLTC, RCAN3, AHCYL2, SLC15A3, ANK1, GRIA4, TIMP1, IFI44, ANXA3, TNR, STAG2, LENG8, NDRG3, CREG2, APCDD1, UTRN, MPZL2, SEMA5A, BTF3, UHMK1, PABPC1, ARHGEF1, CAPG, AMOTL1, PREX2, TTN, RALGAPA1, SLC9A7, ITGA7, ARF3, COMMD4, AKAP11, RPL38, IRF8, TACO1, PRX, HSPA12A, SIK2, COPG1, CEP170, SELENOW, ATF6, EFR3A, TIE1, STXBP5L, B3GALT5, LMTK2, STK24, DLGAP1, LCN2, CRACD, PLEKHB2, PCM1, FAM171B, MAP6, PENK, CLSTN1, TRIM66, PTPRC, LDB1, TLN2, DNM1, ATP5MG, IDI1, KIF3B, NIPAL3, TNKS, COL5A1, CKM, VPS13B, RAPGEF5, INTS6L, VAV1, IGFN1, EPB41L1, TENM4, SPTAN1, UBE2C, RSRP1, POSTN, RPL27, CYFIP2, MTOR, APC, COL16A1, KCNJ3, CORO6, CAMSAP2, KIF5C, GRM8, ERBIN, DYNC1H1, SLC38A1, CAPN5, CD300LF, TARS3, SYNGR1, SLC12A5, ADD2, PACSIN1, KCNK12, RASSF4, PCDHGA11, RPS28, OPRM1, HNRNPF, PARP3, COPA, PLD4, DPP6, TOM1L2, NTNG1, CYB5D1, SYT2, EWSR1, GPALPP1, RPL5, MAP1B, GJC2, AKAP6, RAPGEF4, OSR1, ADAMTS10, GABBR2, PGM2L1, EXOC3, VPS33A, PRG4, ZBTB16, OGFOD1, SLC17A7, GDF1, SLC40A1, MYLK, MYO5A, GABRA3, TSPO, PIK3AP1, KCNQ2, GFM2, PRRC2A, CEBPA, FZD1, BMP1, ABR, NRXN2, RTN4, HPCAL4, FBXO41, ATP1A2, MAPK8IP2, FMN2, MTA3, DBNDD2, UNC5B, NEO1, SNX13, SOX9, TRIM37, KCNA1, MAP2, EXOC6B, PDPK1, ROBO2, PHYHIP, FAM13B, ITCH, MEGF9, SLC6A5, TSPYL4, KIF21A, STAU2, FMNL3, RBM39, SV2A, PARVA, MYL1, FAM193B, PURB, HHEX, MGAT3, ARHGAP35, RPL11, ARPC1B, RASGRF2, RAC2, SLC5A7, LY86, ISLR, PI4KA, NLGN3, SORBS1, ATP2A1, CRABP2, SLCO2B1, EPM2AIP1, SACM1L, EGFL7, CDS1, RPLP2, DMXL2, PCDH7, ITPR1, PEX5L, SRGAP3, RPL30, NT5DC3, RELN, MAP7D2, ANKRD17, PITPNA, PABPN1, VPS35, NEB, SHC3, UNC13C, FCGR1A, RPS5, CERS1, KIF1A, TTLL7, APOC1, PBXIP1, MAPK9, LSM11, KIF1B, LINGO4, TLCD4, PYGB, COL3A1, SLC45A4, ZFP36, GRN, DPP8, DAAM2, MYOC, FAXC, SCAF8, TMEM178B, DST, KCNT1, NR2C2, DDB1, HECW1, FUS, KPNA1, RPL6, PHACTR1, DUSP11, MTUS2, DIP2C, PCDH1, BAALC, SPATA31F3, SLC4A10, SLC32A1, AP1B1, LYNX1, RPL28, CLCN6, RPS23, FAM168B, PLXNA4, IGSF8, GNL3L, AFF2, SPHKAP, CCHCR1, TSC22D4, BIN2, ST13, SRSF5, ANK2, APBA1, DHCR24, SLMAP, SRD5A2, KPNA6, SCN2B, GLRX5, SF1, TTC9, CAPNS1, JAK1, NEDD4, FES, RRP12, ARFGEF2, PTPRF, HDAC7, SPARC, ARMCX4, GPRC5B, TRPC5, COX20, S100A13, MAPK1, TMEM200C, FAM120C, BOD1L1, SYT1, TBX3, UBA1, GTF3C1, GPAT4, SC5D, MAPK10, RORB, RPL12, PRKCE, DNAJC15, KLHL11, SPTB, SLC36A4, SNX19, SPEN, FGF13, PCOLCE, ZCCHC7, CHRM2, LPGAT1, AGPAT3, OGN, CD53, CYB5B, KCNMA1, HECTD1, RBM3, CCSER2, GCC2, FCGR2B, GLG1, SIPA1L1, DLG1, MINDY2, WDR7, CEP170B, MYH4, CIT, SCD5, TCTN1, ATPAF1, SPACA6, CDH1, GIGYF1, SEC31A, PPM1L, UBE3C, CBARP, SSTR1, RPS4X, DIRAS2, NDRG4, RPL23, CRKL, MDM4, CALN1, LRRC58, AP2B1, SF3B1, RPH3A, LUZP1, HEATR5B, CLASRP, DZANK1, TMEM176A, HPSE, LAMA5, STX1B, SPECC1, AMPH, NXPE3, TRIM2, ATP2B3, RPS15, SNRK, PCDHGC3, AP3S2, CNTNAP1, SOD1, HVCN1, LY6S, LRRC4B, USP32, MTURN, BHLHE41, RAP1GAP2, PDXK, SNX27, CAMK1D, EOGT, P2RY13, SCN8A, SLC43A3, MMP15, SNAP91, ATF3, ADGRL3, ADAMTSL2, ATG9A, ARFGEF3, S100A10, STAR, CLASP1, RANBP3L, SLC6A17, KATNAL1, PARVG, DENND6B, TNFRSF1A, SFRP4, TGM1, PGR, PPIB, NOMO1, TRNP1, LYPD1, RB1CC1, RAPGEF2, LMAN2, FA2H, TSPAN4, FTH1, RAB11FIP5, MTMR9, FRG1, BPTF, ITGB8, CAPRIN1, ALDH1A2, MYO1D, MTCL1, SETX, MIGA1, XPR1, FAM180A, TBCB, CAMK1, FRMPD4, CLCN3, COL11A2, AGRN, USP34, SLITRK1, ACVR1B, RABEP2, PHF20L1, ANXA1, CDK14, ATP11B, OXR1, PTPN9, FASN, CSF3R, JUN, SLC47A1, SYNJ1, DPP10, RBM5, IGFBP6, KCND3, FBXL16, LONRF2, RPS29, DPYSL2, HERC1, GBP2, HK3, VPS13D, HHIP, PPIA, PIP4K2B, CPEB3, SP100, ASPNAT, ACTN3, ASPG, CFL1, NEXMIF, MTCL2, TTBK1, CFLAR, LGMN, APBB1, ATP8A1, SESN3, ISM1, KANK4, PCDH9, PRICKLE2, UNC13A, ACTA1, CNOT1, ADRA1A, ZMPSTE24, SMCR8, PCDHGC4, ANKRD34B, DOCK10, RPS13, ARHGEF12, HNRNPA1, CDC50A, TIMM44, CTSC, CTIF, COL5A3, NCOA2, ORMDL3, PLTP, PDPR, SERPING1, PPP2R2C, TPRG1L, LEF1, FTO, RHBDF1, GBF1, AHI1, ITGA5, TMEM229B, ICAM1, FYB1, ARGLU1, AMOT, ATP1A3, INA, DLG2, CSTB, COL9A3, SERPINE2, CTSS, GRIN2B, LRRN1, DNAJC6, SLC22A6, NCALD, BEX2, ARHGEF9, CSF1, TTLL5, P2RY6, DEPDC5, MYO9B, CLSTN3, PTCH1, USP22, HELZ2, CSF1R, ATP8A2, NAPB, SECISBP2L, RCN3, GUCY1A2, KLHDC10, ATP2B4, KCNH1, ROBO1, LY6E, WDFY3, NRSN1, RPLP1, VPS41, ATCAY, CST3, SLC23A2, PPM1E, HNRNPH3, PPM1A, MED12, SREBF2, ZBTB4, AKAP8L, RABEP1, MOXD1, RANGAP1, DPY19L1, NRCAM, ENC1, DCLK1, ADCY1, LUM, CALCA, UBB, KCNH5, SOCS5, CD22, ABCA5, TUB, DCN, CPD, ALDH5A1, HUWE1, KCNC3, LRFN5, ROCK2, TOMM20, CADM2, RNF157, UBE3B, FGFBP1, LGI2, PSD3, RPS3, NR1D1, FOXC2, GPR37, ARHGAP32, FAU, SYN1, PPP1R13B, EIF5A2, GAD1, TMEM132B, LENG9, HMGCS1, E2F6, PPIP5K2, RPS16, TANC2, ARHGAP44, CDS2, KCNA6, DISP2, HAPLN4, ADCY2, ALS2CL, RASGRF1, ARNT2, AKAP8, CSE1L, RPS7, SLC35F1, CAPZB, SLC9A6, PLCXD2, GDAP1, DCAF7, RPL31, MIIP, GLRA1, PCNX1, TBC1D30, PANX2, COL1A1, MICAL1, IGFBP7, RALGAPB, FBXW11, TMEM86A, TMSB4X, TCIRG1, PRDM6, KCNB1, RUFY3, MBP, ZFYVE9, FAIM2, TRAF7, TLL1, CLEC2D, NSF, FABP4, HNRNPU, ZNF106, CAMTA1, MTF2, PRKCD, PDZD8, BAG4, FRRS1L, TMEM106B, IQSEC3, HERC2, RPL39, GSPT1, MFN2, DCUN1D4, TAF15, RPL37A, MBD6, KLF12, MFSD6, ID3, KLF9, EIF1AX, PKD1, SLC13A4, AAK1, SERINC5, NCF1, PLAU, MAN1A2, TSHZ2, RPL32, ENTPD4, NKTR, DOCK3, PNN, NET1, TRAFD1, HIPK2, ATP6V1B2, CHRNA4, LSAMP, SYT11, NRIP3, CD81, HNRNPA2B1, ARHGAP20, OGDH, ATRNL1, IQSEC1, ACSL6, APC2, DGKG, PLCB1, SEPTIN3, NUCKS1, FXYD1, RPL18A, PCNX2, ZIM3, EPN3, CSPP1, COL11A1, SPRR1A, CAB39, HS6ST2, TTBK2, HPGD, DOP1B, TENM3, RASAL3, STARD4, PCDHGA5, PAK1, LGALS9, BTRC, PRPF8, ILRUN, ZYG11B, ABTB3, FRMPD3, MTCL3, LRRC8B, RGL2, SPOCK2, COX4I1, CNTN1, BAP1, MMP3, KIF3C, AKT3, PRPF39, PCDHGA8, DUS3L, CLSTN2, VAT1L, SPAG9, TMEM106A, ASCC3, SLC22A23, MAPK8IP3, GFRA1, PCDHAC2, GAREM1, STRN, SAFB, PRRC2B, NEGR1, COPG2, VWA8, STK39, CLCN5, CD5L, PCDH10, PALD1, UBE2QL1, ANXA5, ADARB1, KLF5, TLE2, KCNQ3, GABRA1, AHCYL1, DMPK, CDK16, NCKAP1, KCNC4, PCSK6, MAGI3, SNRNP70, PDE4DIP, STX17, FMN1, TMSB10, GABRB2, TNNT3, ANKRD16, NT5C1A, KCNC1, ZBP1, GADD45A, DFFA, KIFAP3, CD52, PFDN5, NALCN, PHLPP1, SORL1, PJA2, RPS14, FRY, STEAP2, MARCHF6, ADCYAP1R1, PYGO1, RPS17, AGT, TBC1D14, TOR4A, BRI3BP, SNRNP200, CX3CR1, RAB3C, HNRNPH1, HDLBP, TNPO2, TNNI2, WSB1, SPON1, FXYD7, CRH, GAD2, LRP11, NRBP2, KCNA2, DNAJC5, ADAM8, PTPRT, DCP2, ATP6V1A, PAK3, PPTC7, ATP2B2, RBM25, FKBP1A, GNAL, ARHGAP45, LY9, ADCY5, SLC25A12, RYR2, FLYWCH1, EIF4G2, RASA4, SSH3, PTMS, RPS25, DENND5A, RAB6B, PSMB8, ELOVL6, UBA7, TRANK1, LXN, ITFG1, VAPB, RPS8, ARRB1, VSTM2L, MSLN, IGFBP5, HTT, NPTX1, NBAS, SDHA, TRPM3, PTP4A1, OLFML3, SNX30, ITGB5, PIGP, RPL27A, ALS2, RBP4, FOXD1, CNTNAP2, ABCC10, SNX22, PAN2, TPPP, MYO1F, GRIA1, AMDHD2, TCP11L1, SAT1, HSPA4L, REEP1, NR3C1, MT3, DNAJC27, PLEKHM3, ATP6V1F, ATP5PF, RPRD1A, CMTM4, KCNJ10, PRKCB, GABRB3, RPTOR
Column: Table_1.XLS-Supplemental_Table_1-Symbol
Caption: Differentially expressed genes (DEGs) were identified based on a maximum adjusted p-value of 10% (**Supplementary Table 1**)  Differentially expressed genes between boldine vs. vehicle rostral and caudal from the lesion site at 14 and 28 dpi  Click here for additional data file

Paper: PMC10321410
